Paper: PMC3534650
Source: Rummagene, which extracts columns of genes from supplementary tables. Genes are given as human symbols even where the study used another organism, and not in the table's order.

Column: pone.0053544.s008.xls-toptable_csv-Unnamed_1
Caption: the HSC-CMP score was correlated with the characteristic gene expression in HSC/MEP and CMP/GMP (**Table S1**)  Excel file of the list of genes that were used for constructing the HSC-CMP score, the gene scores of the CCAM result, and the biological/haematological features of these genes.(XLS)  Click here for additional data file
Genes (163): VPS37A, MMP15, LILRA4, PODXL, FABP4, SERPINE1, UNKL, CCR5, MGP, RUBCNL, LIMCH1, SLC22A3, CREB5, LTB, COL5A1, ZNF407, TSPAN6, YME1L1, MFAP4, ZNF821, OPRPN, NEDD4L, TFPI2, SMAD7, IGFBP5, PRRG1, CACNA2D3, PCK1, AMIGO2, FUBP1, FN1, WT1, MYCN, NYNRIN, LILRB2, PILRA, CCR2, SLCO4C1, ESR1, MCF2L, G6PC1, IGL, SSX5, AAK1, DEPP1, MTMR11, CAVIN1, PDZD2, CLEC10A, ANGPT1, LDB3, PTAFR, GJA1, CX3CR1, CRISP1, IGSF6, ADAMTS1, RAB38, MPZL2, SYTL2, SEZ6L, RBM47, PLA1A, ACSM3, TIE1, AASS, PALMD, ALOX5, PIK3CG, VCAN, TBC1D19, PAX5, GCNT4, ROBO1, CALCRL, C3AR1, SELE, CD1D, MYH10, TRPC1, SIT1, TGFBI, PCSK5, NOD2, NEDD9, GPR65, STK32B, CDC42EP3, GATA3, SMARCA1, CRHBP, COL15A1, LILRA1, SPON1, IGF2R, PLOD2, FZD7, OLFM1, MPL, FCGR3B, ADGRA3, MAGI2, CHST15, SLC16A6, GBP2, TCL1A, POU2F2, IL13RA1, CFH, ADGRG6, TNFSF10, PTGER1, NPR3, NEFL, PLCB4, PLS3, TEK, TXNRD3, TIMP3, CES1, ARHGAP22, MME, LOX, DSG2, NUDT11, CD86, ADAM19, HOXA5, WASL, NBL1, RBPMS, TFPI, CNTNAP2, JAKMIP2, ARHGAP25, MYBL1, PROM1, AKAP13, SLAMF7, BAALC, PKNOX2, RECQL5, TNFSF12, EHD2, TM4SF1, SP140, NKX2-8, GNAI1, TTC9, HOXB5, MPPED2, FGL2, NR2F2, CD200, FABP1, PPIC, LUM, CCN1, WWTR1, CTNNA2, NFIB, CLEC4A, MPDZ
